Paper: PMC9213552
Gene lists read by software from the paper's tables and supplementary files (Rummagene). Names were converted to human gene symbols, whatever the organism studied; row order is not kept.

Column: 41467_2022_30858_MOESM6_ESM.xlsx-Hu-FGF4_and_NANOG-List_of_the_genes_correlated_with_both_FGF4_and_NANOG_expression_in_ICMd_cells
Caption: our analysis to the whole transcriptome using published data on ICM annotated cells from **3**  Supplementary Data 3
Genes (147): DLC1, ETV4, IFITM1, HMGCR, CAPG, ETV1, SLC25A12, MRPS23, NANOGP8, PRSS12, PGM2L1, LRP4, TNPO2, TBL2, VASH2, RDX, CRIPTO3, AHNAK, LIM2, JARID2, GLDC, MYOF, SIAH1, NCOA1, FOXO1, RND2, GLIPR2, MPZL1, SAMHD1, TSPAN14, S100A16, PYGL, LAMA1, SCGB3A2, ATP8B2, BTLA, DUSP4, MT1X, UTF1, FGF4, GATA6, NANOG, SLC6A6, DNAJB6, PLA2G4F, GTF3C1, PARP1, CD200, MYCL, SERINC5, SAT1, CBFA2T2, CRIPTO, APOBEC3C, TET2, CD320, SOX2, ARGFX, TENT5B, ZMYND8, UPP1, MANEA, SLC7A8, FZD5, USP28, CDHR1, PPP1R12B, FBP1, ABHD12B, PARD6B, AMOT, PDCL, AP2B1, PPFIBP2, NID1, RUNX1T1, RGS10, SMAD5, MCL1, REST, PLSCR4, ITGAM, ZIC3, TMSB4X, KLF17, IFITM3, GDF3, SLC16A10, UNC5B, ATOSA, DPPA4, B4GALT1, TUBA1A, LDLRAP1, CHD7, DPPA5, SUSD2, SLC16A9, PIK3R1, SERPINB9, MBOAT2, KIF5A, SGPP1, ABHD6, CREBL2, BCOR, DPPA2, OTUD1, MAN1C1, KAT7, ANKRD45, HACD2, HCAR1, MBNL3, CPT1A, CARHSP1, MACROH2A1, CAMKV, SOX17, KLHL3, PRDM14, NREP, CADM1, PPP1R14A, PIM2, DGKD, TXN, FOSL2, RBM8A, VENTX, LPGAT1, PTPN21, RRAD, MARCKS, CXCL12, ID2, PDGFRA, LAMB1, ANXA3, NODAL, SDC4, UGP2, PRUNE2, ZYG11A, CBR3, TBX3, POU5F1B

Column: 41467_2022_30858_MOESM6_ESM.xlsx-Selection_from_Stirparo-Compiled_list_of_genes_from_Epi_and_PrE_modules_WGCNA_merged_with_mature_Epi_markers
Caption: our analysis to the whole transcriptome using published data on ICM annotated cells from **3**  Supplementary Data 3
Genes (1063): PXDN, GPRC5C, JUND, MYB, DNAJB6, GK, PACS1, SLC66A3, CPN1, PLIN3, PDE1C, IGFBP2, CAMK2D, FOXO3, AK8, SCGB3A2, GAREM1, CRACR2B, ABCA1, HMGCS1, ENPP1, PABPN1, IFITM2, FRMD6, PGAP6, FBXO36, TXLNG, G6PC3, TJP3, ARSL, NLRP9, TMEM88, UNG, KLF2, BICC1, ZNF296, NMI, KCNMB4, PTK2B, TFCP2L1, WDR44, GABRB3, FASN, MANF, SKA3, HSP90B1, COL23A1, FSCN1, CYB5A, CHST15, APOBEC3G, FRAT1, HESX1, FGFR2, PFKL, B2M, GLDC, PSD3, MSRB1, PRICKLE1, SAP18, SLC29A1, KIF21A, PRSS8, GEMIN5, CREB3L2, SPRED1, PGM2, RUNX1T1, VANGL2, CACNA1B, PTMS, C1R, UBALD2, BIN2, ATG9B, FAM124B, VAT1, RDX, IL15, GDPD2, DCAF4, PTPRF, RBBP9, ATXN7L1, KLF8, GRID2, APOA2, DCLK1, ATG3, IRF2BP2, TMEM139, ANKRD1, TMPRSS2, CRIPTO, CHMP4C, CCDC102A, ACOXL, AMOTL1, FAM9C, TOB1, BCAR3, FZD7, LGR4, LRIG1, TUBA1A, RRAD, CEACAM1, HYAL1, APOBEC3D, FGFR1, HINT1, NGEF, DPY19L1, TPM4, DNAAF2, CD48, TMEM106A, NT5DC2, ETV5, CARHSP1, L1TD1, SNX2, GOLM1, VCAN, BOD1, AMDHD1, CAMKK1, CPO, NFKBID, POMC, MDK, LARP6, HOMER3, ADAMTS4, TLL2, DOK1, S100P, KIRREL3, RAB29, MSH6, AP2M1, SERINC5, DPPA2, CBR3, UCP2, SREBF1, B4GALT1, LENG1, FNDC4, NAGA, TBC1D16, CAAP1, LGALS2, CALD1, SOCS1, SOX2, KCNV1, TRIM71, FRMPD3, SLK, SCARA5, FBXO33, FAM178B, MGAT4A, S100A14, GCNT3, GAGE1, USP13, ZYG11A, PLAU, GCKR, MAP1B, ZNF462, MAP4K1, PHLDB2, TPST2, ELOVL5, TRIML2, SPINK2, DUSP5, FBP1, PHLDA1, INSR, RIF1, PRDX1, IL34, SPRY2, CCR8, SIPA1L2, CNOT11, BCL9, CCPG1, LITAF, TMEM107, NNT, CRYBB1, TNNC2, EDEM1, ZNF85, MTHFD1, APOA1, GGT1, ARX, PRPS1, TNIP3, CA4, ADAMTSL2, CDH3, NID2, JAK3, GCNT1, EPPK1, PROCA1, MT1A, MFHAS1, UMODL1, HEY2, CCNJ, ENPP5, CHEK2, AFMID, NACAD, RYBP, QPCT, LGR6, PHKA1, AP1S2, IRS2, DAPK1, PDCL3, ABHD6, PPP1R21, TBC1D1, ID2, RNASE1, FOXA2, PELI2, ID3, ETHE1, UGP2, KAT7, CXCL12, DDX43, MPC1, MYOZ3, PRPSAP1, DOCK6, WSCD1, ARPC1B, RAB3B, UBE2H, VRTN, SLC52A3, SPZ1, HNF4A, PLOD2, ATP7A, TCEAL8, GYPC, TSPAN1, MORC4, ADAMTS12, RGS5, DPPA4, TMEM132C, OAS1, ACHE, REST, SPRY1, ELMOD1, RGS13, GCAT, FOXN3, FMO5, GATA4, SCRN1, PPP2R2B, MDGA2, MT1X, BRWD3, SOX15, CHST2, CCL2, TBC1D12, SH2B3, LRTM1, RPS6KA2, MAFG, NF2, HENMT1, NUAK1, DACT1, PARD6B, GTF3C1, GPT2, MTM1, CSRNP2, MYO5B, SCAMP1, CNR2, ADM, PRCP, PCSK5, QRICH2, MIIP, PBX3, ACBD7, NIT2, CHN1, GSPT2, KAZN, PTPN12, ANP32E, HOXB13, TENT5B, UNC45A, RBM41, PPT1, MRS2, NHERF2, MSH2, CTSE, ETV4, IGSF3, KLF17, ATF1, ALS2CL, NETO2, KCNJ8, RASGRP2, RCN1, GALNT18, HERC5, SEC23A, MID1IP1, LRP4, PLOD1, FGFR4, PMEPA1, ANXA6, CPT1A, LDOC1, CPAP, CR1L, RFK, LDAF1, ZC3HAV1, GTPBP3, GRM4, PCNA, RFLNB, SRI, CAMKV, C4orf51, KLF6, SLC35D2, TIAM1, CCL26, MYL6B, SLC16A9, LAPTM4A, PDGFA, PDE6G, STOX2, NGFR, LAMB1, JADE2, MRAS, HEBP1, PCED1B, GAL, CRYGD, ADAM19, KHDC1L, CDC42EP4, SLC18B1, BCAT1, UPF3B, TBCA, CCNO, SPSB1, OAT, ATP1B1, CREB3L1, MPC2, SQLE, TMEM229B, TSPAN13, ACP3, GMPR, NEIL1, AMOT, LPIN1, CFAP95, IER5, SNX8, CALB1, SLC39A10, FAM124A, ESYT3, ALDH2, SMAD9, IL6R, FAAH2, PAPSS1, DECR1, CELA3A, VASH2, CDH2, LARGE2, NMRK2, GPNMB, CDHR1, COX7A1, GRAMD1A, TMEFF2, FLRT3, SUN3, HCAR2, PGM2L1, TWIST1, ST6GALNAC3, TBC1D23, PITX2, B3GNT7, NUDT15, SHD, DIAPH2, PLPP2, S100A10, FBXL14, HMCN1, ARL4C, TMSB10, ADAMTS1, TEC, SAMD1, SEMA6A, CD248, FGF18, HHLA1, MTCL1, GLI2, SPATS2L, LAPTM4B, SCARB1, ITGA9, FN1, NCOA1, WNT9A, TSHZ3, USP18, KHDRBS1, PKP2, CD200, RAB15, PCMTD2, PKM, GPR153, AHCYL1, KCNS3, ZSCAN10, PIM2, MDFI, SLC35D1, RGS9, CYP27C1, AP2B1, ETS1, SCN3A, CD52, FRZB, GM2A, GRAMD1C, DPP3, MOGAT3, PCDH1, GABRQ, IGF2BP2, AKNA, NODAL, ARMC2, LAMA1, FXYD6, SALL1, HCAR1, NIPA1, ACADM, SLC16A10, PLEKHA4, ITGA6, SUSD3, BPNT2, NNAT, ITIH5, DBI, SIRT1, CASP8, OCIAD2, DPYSL2, ATP8B2, RASSF8, GINS1, VAV2, CREBL2, KIF3A, ALDH16A1, PLSCR4, SOX17, HLA-C, SDC2, NUP54, PLTP, NPAS2, SH3PXD2A, SLC16A2, PTCHD1, FLRT2, KIF17, NES, C4BPB, PCDH18, ZIC3, CAPNS1, SP8, PIK3C2A, TRIB2, KIFAP3, MAN1C1, GRK6, ELK3, ANKRD10, JCAD, PMAIP1, USP28, RBM8A, GPM6B, CGNL1, VWA1, CAPN2, COL4A2, RSPO3, SAT1, MRC2, NOG, SOCS4, MGST2, SLC6A6, BAMBI, DAB2IP, MMP15, GPR161, SH3BGRL, PNP, IGF1R, GAS7, APOE, SREBF2, GALNT7, DES, PDE1B, AKR1A1, LDLR, VENTX, PIP4K2A, ATP6V1B1, ATP11C, CASQ1, SERPINH1, RPRM, GNAI2, LBH, GPR176, SCD, GNPTAB, APOBEC3B, RGS10, PDCL, ROGDI, CAB39, FAM162B, LGALS12, VWA5A, KCNJ13, PGK1, OOEP, PSME2, PRPF39, VCX2, CATSPER3, GDF3, JAG1, RAPGEF1, DEFB123, CCDC9, LDLRAP1, BACE2, HSD17B4, CD44, NFKB2, CARD11, PGD, TFPI2, EFNB2, SOCS3, GJA1, RTP3, HBEGF, POGLUT3, MCUB, LACTB, SPTB, HMGN3, PBX1, HUS1, CD53, MAP2K6, SYNJ2BP, HSD17B12, FTL, PCP4L1, STARD4, DZANK1, TLN1, FNBP1L, MGLL, GBX2, LIMCH1, LEFTY2, MARCHF8, SNX6, BCL11B, ENC1, BTK, GOLGB1, KLK13, PRDM14, PAK1, C2CD5, VIL1, LSAMP, CHST8, COL5A1, PI16, NANOS1, VCX3A, ATOSB, CHODL, UNC5B, TMEM164, APOBEC3F, HOXB3, SOX9, GRIN2A, FGF13, SLCO2A1, LPAR4, BRINP1, DNMT3L, PGAP4, CDH1, CORO1C, CA8, ATG5, VSNL1, KATNB1, CNIH3, SP5, FST, IFTAP, KLF9, TMEM123, CBFA2T2, NDUFA12, ARHGAP33, DACH1, GIGYF1, AP1G2, ABHD12B, EPHA4, ATXN1, GCSAM, CRABP1, NRG1, PPM1B, KBTBD2, DRAXIN, IFITM1, ZBTB8B, FGD4, SOBP, TSPAN18, MEIS2, ARGFX, CORO1A, CD70, H2BC5, ELOVL6, CLPSL1, GPX2, PTPRZ1, MPP2, LY6E, KHDC3L, PRSS35, MYCN, ALPL, LRRN1, HMGN5, NREP, NCK2, BEND3, ETV1, PNKP, KLF7, ANO5, G3BP2, DPYSL3, CADM1, FBLN1, NANOGP8, JARID2, MYLIP, SLC1A3, ACE, CTDSPL, ZIC2, DEPDC7, PCSK1, IL4R, GMPR2, PDGFRA, ABRACL, PKD1L1, TUBB2B, EPHX3, CDK6, SBSPON, FUCA1, SUSD2, SEMA4C, SNTB1, SLC39A8, ZNF75D, CCDC80, ITGB5, CARMIL1, APOL2, SERPINB9, PRUNE2, KIAA1217, IL23A, BCL3, TRIM2, MMD, TMEM45B, DYSF, PABIR2, POLR2I, RPUSD3, RAP1GAP2, PAPSS2, HAS2, CAPG, REC8, WDR6, DPF1, GUCA2A, GNA13, SOWAHC, CDCA7, HLA-F, AIRE, NEFH, ITGA7, WRNIP1, LRP10, IFITM3, ID1, TMPRSS4, CDA, OXT, SHB, RBPJ, PSORS1C2, SERPINB6, MYO1G, XPR1, ENY2, SMIM22, PTGR1, MLN, SERPINB1, ALDH1A1, CD9, PCOLCE2, FRAT2, SLC16A5, TGFB3, ADD3, PLBD1, GPC3, NKX1-2, SOX4, EFNA5, APOBEC3C, KLB, CELA3B, UTF1, FBLIM1, NR5A2, MARCKS, AASS, DMBX1, NECAB1, SCNN1A, SIX2, BCOR, NALF1, MSMO1, THY1, FKBP5, OAZ2, TRANK1, TBCD, UACA, MVP, SEMA4D, PITX1, YAP1, SLC38A2, BMP6, P3H2, NQO1, ABCC2, EFR3B, QPRT, MT1F, MMP9, G2E3, GRIP2, RASD1, SERPINE2, ZNF729, RBM15B, CCNI, PDZD2, PRSS12, EIF3K, YBX1, TSC22D1, CD47, RGCC, RHOBTB3, ADD2, BMP2, SPRY4, WHRN, PODXL, CHMP4B, ZFP36L1, FXYD5, KLHL3, PYGL, AKAP1, RTL8C, HMGCR, SLC7A8, COL4A1, IFI16, ANKRD45, GPR19, TXNIP, COL17A1, EGLN3, CMBL, PHACTR2, SPP1, MANBA, POU5F1, ARMCX2, ZFTA, IL17RD, SMAD7, STMN1, PLP1, MYD88, PLPP5, PECAM1, ITGAV, ZNF292, PRTG, SYT13, CORO2A, OTUD1, SPATA22, OXA1L, CENPE, YWHAH, LEFTY1, IL32, PTPRD, IFT172, PCSK1N, ST3GAL1, CYP2B6, VCX3B, KDM4A, DPPA5, ELF3, ATP12A, DENND2C, SIAH1, HCLS1, EXT1, PHKA2, DUSP4, PIK3AP1, MBOAT2, SELENOP, DDIT3, PPP2R5E, LIX1L, CEBPD, AFAP1, CASP6, UGDH, IGF1, POLR3G, DAGLA, LGALS1, AHCYL2, NID1, DUSP6, FOXD3, ADI1, ZSCAN2, HNF1B, IGSF1, CABLES1, ARHGDIA, MRAP2, CACHD1, FGF2, UPP1, TMSB4X, GPRC5B, FABP3, GUCA1A, FLVCR1, SLC47A1, IAH1, HOMER1, TNFRSF8, PROS1, CDH11, LGALS3BP, PHACTR1, CEACAM6, ZMYND8, GKAP1, BTLA, PARP1, OTX2, SLC44A2, TRIM28, SLC12A3, SYNGR2, CCDC28B, CRYBA4, SPIN1, NADK, FZD10, GCNT2, NANOG, P4HA1, SUCLA2, GOLIM4, SAMHD1, SEMA4G, SLC25A42, DLG3, CERS4, SLC25A12, SAV1, ROBO1, PSME1, AGO1, PITPNM2, SIGIRR, IRAK1BP1, B4GALNT3, NDUFV1, SFRP1, RTN4, FZD5, FDX1, KIF5A, CHST4, LIM2, STOM, BCL11A, ITGA2, PRELP, CDR2, CLEC4D, SLCO4C1, GLRX, LZTS1, PATL1, TAB2, PDPN, SMIM10L2A, PCDH15, CECR2, PAX6, CD81, U2AF1L4, PSEN2, SLC10A7, VCX, VWDE, SMLR1, DPP4, RAC2, CDCA7L, ACSL1, TUBB2A, REM1, ADGRL2, GFPT2, KNG1, DNAJC22, ZNF675, SYT1, UST, FERMT2, KBTBD8, PTH1R, JAZF1, MYL4, OLAH, ADGRL1, FADS3, CD320, ARHGAP1, HAT1, HACD2, SPMAP2, PPP1R1B, LRRC2, BEND4, HABP2, NECTIN1, FGF4, FAM107B, MPV17L2, C3orf52, HRK, PLA2G4F, ETNK2, PAFAH1B3
